Source: Rummagene, which extracts columns of genes from supplementary tables. Genes are given as human symbols even where the study used another organism, and not in the table's order.

Genes (10): PTH1R MEF2C ALPL CPSF6 COL10A1 RUNX2 COL2A1 BMP7 IHH IBSP
Column: Table_1.DOCX-0-Gene
Caption: by quantitative PCR using Light CyclerTM technology (Roche Diagnostics) with the primers given in **Supplementary Table S1**  Click here for additional data file

Paper: PMC6838640
